Paper: PMC11089778
Source: Rummagene, which extracts columns of genes from supplementary tables. Genes are given as human symbols even where the study used another organism, and not in the table's order.

Column: 13075_2024_3327_MOESM1_ESM.xlsx-Supplementary_Table_4-Supplementary_Table_4_Stratified_genes_based_on_the_criteria_discussed_in_the_manuscript
Genes (985): H2BC8 PIM1 CAV2 CLU NEU1 MAPK11 SLC29A1 CEBPD ALDH3B1 PEAK3 TXN RAB5IF TOR1B GPX1 NRM CD63 LAP3 HEMGN APOBEC3A PARP14 STX3 GCNT2 SMTNL1 CEBPA BST1 LTBP1 LTBR NT5C3A TRIB3 SAMD9 ABLIM3 APOL1 NKIRAS2 EIF2AK2 PSTPIP2 E2F1 NPDC1 LRRC61 CD14 GPBAR1 RAB38 AGPAT2 HPD CD24 HOXB7 TACSTD2 H2BC4 RRAS SMC2 PADI2 MACIR KCNG2 BLVRA VWF CHCHD10 DUSP3 FTL GAA PLP2 GBA1 LRR1 GNA15 PEAR1 SLC22A4 CMTM5 ERG DMTN ABCA1 TESC PLXNB3 TIMP2 STRADB H4C8 DCTPP1 WSB2 ICAM5 PF4V1 REXO5 PTTG1 ADAM15 SCO2 IL18 SRM EMILIN1 ECH1 CST3 CABLES1 DYNC2I2 ELANE KDELR2 PSMB3 LPAR3 TFDP1 LDHA FADS2 PRSS36 FRRS1 AHSP H2BC21 RAB3IL1 RAPGEF3 ABTB2 COPE GYPC NRGN TLN1 HMOX1 ORM1 SEC24D OSBP2 PARP9 GALK1 CARM1 C19orf38 PAQR4 GPRIN1 FEN1 PI4K2B MRPS12 FLVCR2 SPI1 HROB IL17RA TAP1 DNTTIP1 TGFB1I1 DTX3L SCN1B PGAM1 ATF5 CDC42EP1 H1-10 ATP2C2 SPTA1 PLD3 ADISSP ASCL2 HYAL3 C5AR2 PGRMC1 CITED4 FNDC10 TXNDC11 PKHD1L1 MSRB2 PTCRA LAMP3 BLVRB RBX1 ETV7 MNDA LMTK1 HMGB3 SSR4 THBD TMEM102 ATP5F1D PBX1 RTCB CREB5 ACSL1 HM13 SLC68A1 HSP90B1 RHOG SIGLEC5 RNF152 CHPT1 CYSLTR1 PYCR3 BPGM GBGT1 SKA2 MANSC1 AGRN MEIS1 GBP4 CMPK2 SEC14L5 SNCA PRR11 KDELR1 TCF19 CLIC1 SUCNR1 FHL2 OPLAH LIF LAYN TTC7B CKAP4 MPP1 KANK2 RNF175 RNF135 PRKAR2B VEPH1 MCM6 TYMP RGS19 BEND7 SLC38A10 CDCA7 MGLL PDLIM1 TGM2 PCSK6 CHST15 FSTL1 TUBB1 CC2D2B PLIN3 OAF RBP7 BMP6 SLC16A1 WASF1 VNN1 PKM DYSF XK MRPL12 PML ARHGEF17 TMEM178B GSN ST6GALNAC4 HMBS AQP9 CHPF ZNF213 PAICS CEACAM8 LGALSL DGAT2 SLC6A9 FHL3 FKBPL WDR76 CLTA DEFA3 CENPN TIMP1 NMI LRRC4 CRLS1 SLC36A1 PLXNC1 ITPKC MAP1LC3A ZNF524 GLMP H2BC15 RILP CHST13 PHOSPHO1 NCF4 SLC39A3 SERINC2 CALCRL LAG3 CTSA GCA ATP13A1 IFIT3 EZH2 CDC42EP3 TNFSF13B ADA2 PCYT1B MTHFD1L SPARC SDC4 VCAN TBXA2R BSG NCF1 TNNT1 UBTD1 GRB10 OAZ1 ISG20 CTSB HBA1 BPI LILRB2 TNFRSF4 ICA1 NQO1 IFI44 PADI4 LILRA2 CEBPB TLR5 VSTM1 TMCC2 RNASE6 HBB MAP2K3 DNA2 CDKN1A PDIA6 EGF H2BC18 FFAR2 TBC1D10B SLC35F2 SLC66A2 PSD3 B3GNT9 IFNGR2 JDP2 KIAA2013 APOBEC3C SMIM5 GMPR NOP10 PHKA1 MUC1 BCL3 TMOD1 ARG1 GRINA DRC8 MRPL28 SLC44A1 PRAM1 ADM PCNA GNB4 VAMP5 AKAP19 DNASE2 BCL2L1 PNPLA1 IFI27 LAMTOR1 HRH2 MOV10 VTA1 THRB GUK1 SLC1A4 C5AR1 SERPINB10 HELLS CCDC88A ALPK1 PLS3 ESAM CHI3L2 DCAF12 MRPS18B GSTO1 RAB32 CYP4F3 ABCG2 STEAP4 FBN1 ARHGAP11A MYLK SLC11A1 SLCO5A1 IL1RN IFITM1 DLEU7 RBM47 SBNO2 IRS1 LY6E ACP3 IFITM3 SERPING1 PLB1 GLRX5 PLA2G15 PCLAF NT5M LRRC20 RHBDD3 ADM2 PYCARD CLPTM1L KCNMA1 TLR4 ISOC2 PLBD2 CYFIP1 PTAFR FPR1 PPBP NICOL1 VWCE ABCD1 NECTIN2 NAPRT ANKRD33B S100P GATA1 FES SELL F5 HELZ2 ANG CDK14 BRIP1 VDR MS4A4E PNP PRRG4 LTF AGTRAP SPINT1 RNF208 IMPDH1 CDC25C MS4A3 SH3TC2 PLA2G4C KIF18A NLRP12 CLEC11A MED16 SLC4A11 ZBP1 PIP4P2 EVC CAPN1 SECTM1 EGFL7 FOSL1 NCAPG2 ASGR1 SHKBP1 COMT H2BC17 MAFB MYEOV MICU1 ADAR GLT1D1 TCEAL9 ZNF683 AZU1 AGPAT1 PRPS2 KIF7 SYK PEF1 UBE2J1 TSPAN9 ATP8B4 JAK2 NCF2 S100A6 IFITM2 FHDC1 RAP1GAP SLC4A1 PCK2 BCAT1 CPNE2 RUNDC3A NPL WNT11 B4GALT5 LRG1 RAB10 LXN RHOBTB1 CREG1 SPOCK1 PSMA8 STMN1 FUT7 MT2A PLIN5 LRP3 MOSPD2 CLDN5 GPD2 CCNE1 ID1 MSR1 MX1 SDF2L1 FRAT2 UBE2S NAPA SELENBP1 UQCR10 MMP17 SYTL4 CRACR2B NDST1 COX6A1 IFIT1B OXTR TMEM208 GNB2 DOK3 CIMAP1B TRIM69 PARP12 DOCK4 SEC24A RGS18 RPN1 SAMD14 LRRN1 KPNA2 SLC35F6 ITGB2 PUDP FAR2 AP5B1 SIL1 SH3BGRL3 PGAP1 MIMS2 SHC2 TOLLIP RBPMS2 H2AC6 GPR27 IGFBP2 NUDT2 WDR62 SPHK1 SPTB CEP19 AQP10 H1-2 HBA2 PLK4 SLC25A39 STOM DUSP23 OR2W3 HMGB2 SLC16A3 VASP FCER1G RASGRP3 XBP1 SEC11C H2AC11 NIBAN2 PLCD3 SELP ATP6V0A1 GNS HIGD1A STAT1 TNS1 EEF1AKMT4 WDR18 HBM ISG15 SLC19A1 TOX2 PROSER2 MEFV ZYX PHGDH ANK1 GBP1 PYGL LYL1 BRCA1 PIM2 TUBB TMEM101 RNF24 NRL SCAND1 ITGB5 LOXHD1 PDGFRB RPL26L1 PROS1 RECQL4 DEFA4 CTNNAL1 DACH1 TLR2 CD109 ACRBP ROPN1L CDA UNC93B1 LIPA SPOCD1 IFIT1 DAB2 CEACAM4 GAS2L1 OAS3 NHSL3 GAPDH H2BC11 IL27 CEACAM1 H2AC25 LGALS3 YPEL4 ITGAM BRCA2 B4GALT2 ATP6V0D1 ISL2 PARD3 TRIM22 FBXL8 GP9 CTF1 IFIH1 PIWIL4 LGALS12 TPST1 MTFR2 WDHD1 H2BC12 ITGA1 ARF4 FANCI MYD88 H2AJ EPOP TMEM40 QPCT GLB1 TRIM10 PHLDA2 NPRL3 PLSCR1 GADD45A ACTG1 ST3GAL6 YBX3 ECHDC3 ZNRF1 MYL4 RNF10 S100A11 MSRB1 BAK1 SOCS3 INHBA SLC48A1 PPDPF RGL3 CR1 DCLRE1A ATOSB H3C10 P2RY12 FAXDC2 IGFBP7 SP110 ACSS3 FAM13A RGS6 TNIP1 LILRA5 TFEC ENO1 SLC39A11 ACTB GALNT14 HLX COX5A NAA38 MGAM SLC38A5 CRMP1 CDK18 SRGN TBC1D8B PTGS1 FKBP8 CAPZA1 ATP6V1A PRDX5 MYO10 IDH2 TMEM44 SHISA5 PNPT1 MMP25 IRF7 ZNF462 ARHGAP18 CD82 DDX60 ANO10 EVI2B CDKN2A GADD45G G6PD TRIM58 CDKN2C MROH6 ZDHHC12 SAC3D1 ADAMTSL4 DCPS PHC2 UQCRC1 OLR1 ACOT7 TAL1 ECT2 ALAS2 CEACAM6 CA1 SMOX YWHAH MAPK14 BAMBI SIRPA SLC27A2 PIP5K1B TTYH3 DLGAP1 SLPI OR52K1 MYL9 SH2B2 BCL2L15 TCN1 PARP10 TSPO ANXA2 RSAD2 TLR1 SEMA4A APOBEC3H HERC5 GCH1 CRISP3 CYP2J2 LSM2 SLC67A1 PLEK2 BRI3 SERPINE1 CPXM1 MSRB3 CLEC4D HCK CCDC85B ARSB APOBEC3B SIGLEC1 CLEC1B PLTP H2AX FCAR SMIM1 FBXO6 GMDS CLEC12B PTGIR F12 PRRT4 HSPA6 GUCY1B1 ITGB3 TKT VAT1 LCN2 EMILIN2 NTNG2 FAH PRRG1 GMNN CHEK1 UBE2L6 GCAT RIN1 SLC6A8 TRIM6 SEPTIN4 ADAP1 MPG SIRPB1 F2RL3 BCL6 NUP37 HPDL ABCA13 GNG8 HMGA1 STRIP2 STIL NDUFAF3 SCCPDH HDGF CFD CNP TMEM140 CD70 GNG11 CDT1 ALOX5 PSAP HSH2D IFI16 SLC25A37 AP2S1 TMEM187 DPYSL2 SACK1D ITGA2B CEP15 MX2 LAPTM4B CYSTM1 CHIT1 RRP12 GYG1 OASL SQOR TNFRSF1A CHI3L1 GADD45GIP1 SLC26A8 TALDO1 CACNA1A SERPINB1 FSCN1 CTTN OLFM4 HBQ1 HCFC1R1 LRRC32 PGD DHX58 CARMIL3 ELOVL7 SMIM24 PLEKHO2 LILRB5 PARPBP NADK DNM1 XRCC4 UBXN6 KCNJ15 HERC6 CA2 ZC3HAV1L FRMD3 KREMEN1 SLC1A5 MAFG DNMT3B SASH1 GFI1B CORO1C PTPRF H2AC20 SPATS2 VARS1 TLCD4 KIAA1958 TRAFD1 DACT1 ELL2 CTSD IGFBP4 WDFY3 GPNMB PLD1 CRAT MPIG6B TREML2 PCSK1N ZNF467 HAVCR2 CENPU CDC42BPA SERPINA1 QSOX1 EPB42 MPV17L2 CHAF1B RASGRP4 PGLYRP1 SSTR3 RBBP8 ZDHHC19 YWHAE CASP7 HSD3B7 ADGRG3 BASP1 IRF5 LILRA6 CEACAM3 ANXA3 B3GNT8 MTHFD2 CCDC150 CFL1 SP100 RGL4 KIAA0930 PDLIM7 RTN2 SMIM3 ITFG1 P2RX1 MMP9 ANPEP R3HDM4 TNFAIP6 H2BC5 MFSD2B LY96 LPCAT2 BCKDK COX8A CLIC4 PANX2 HBD ALOX5AP GLUL MRPL23 TFE3 ADIPOR1 RRM1 CDC34 EPSTI1 TRIM25 GP6 TPP1 FERMT3 RELB OSCAR TREML1 VMP1 NFE2 DYNLT5 CYBB PDCD1LG2 SCARB2 IL1R2 LRRC25 IGF2BP3 PDCD1 FOXP3 EXOC3L1 ADAM9 LGALS9 KLF1 LDLR PTPA SMC4 IL15RA MARCHF2 APOE IFI44L RHOB CTDSPL JSRP1 MAD2L1 MPDU1 RRAGD TST IFIT2 GYS1 SPATS2L ARHGAP6 TMEM158 NDC80 FIBP H2AC8 TRIM14 ZCCHC2 DDX60L H2BC9 BATF2 NUCB1

Column: 13075_2024_3327_MOESM1_ESM.xlsx-Supplementary_Table_4-Unnamed_1
Genes (554): PLEKHH3 KIF2C ACP2 DHCR24 TRPV4 SEMA3G AUNIP VSIG10L CNKSR1 UHRF1 KCNN3 S1PR3 DEPDC1 TNS3 MERTK SLC16A14 LPL MELK PSPH FAM89A SEC23B GGH HK2 CDC45 SH3PXD2B CHMP5 SLITRK4 PTGR1 TRPM2 ALDH1L2 SIRPD TRIP13 NDUFB3 RGS16 SCPEP1 APCDD1 TRIM7 MATCAP1 RUSC2 FKBP5 CEP55 UBE2T PBK DDIAS KLHL14 IRF4 SLC2A5 BAHCC1 GM2A ESPL1 RDM1 EPHB2 HTRA1 GABRR2 NT5DC2 AP1S1 TPX2 ALDH4A1 ADAMTS14 DOCK1 TIMD4 E2F7 CAV1 MED20 PLAC8 KCNMB4 IGLL5 MMP8 ITGA7 KIF14 CENPM RPP25 KL EAF2 KIF4A RUFY4 IGSF6 EBI3 TRIM5 ESCO2 TSHR SAP30 ZC3H12C TBC1D2 ANLN RRBP1 ANKLE1 CD36 NDUFAF1 SIGLEC9 KIF23 LPAR1 CATIP DHRS9 MYO7B PRDX3 E2F2 TLR7 TNFRSF17 SMCO4 PDIA5 CKS2 BMAL2 EHD4 ALOX15B FPR2 GCNT1 RNASE1 TMEM150B ALAS1 CKAP2L CCR5 RRM2 TICRR H1-0 GPR84 RACGAP1 PPIL1 KLHL30 ORC6 ILDR1 CLDN23 FN1 STAC3 SDC3 POLE2 CDKN3 RAB39A SHROOM1 RUMY2 AXL MCEMP1 POGLUT2 NPTX1 KCNK5 IKBKE ACTL10 GPER1 CHAC2 ADAP2 C2 EGR2 KEAP1 LMO2 ST6GALNAC3 DENND5B BIK CCDC51 DLC1 ITGA9 VSIG4 LOXL3 PKMYT1 C1GALT1C1 CD180 MED18 LMNB1 IQGAP3 ERLIN1 CDCA5 S100A9 C1QA TIMM8B TMEM60 LAMC1 NAIP MTARC1 STAT2 PLBD1 FSTL3 CBX2 RGS13 EHHADH TP53I3 GINS3 CENPI CENPE TUBG1 SGO2 TASL FAM151B CLTCL1 LOC102724971 DSCC1 SERPINB2 STAB1 GPRC5C ZBTB32 IFI35 LGALS3BP GAS6 PRDX1 CES1 UBE2C BST2 DHFR JCHAIN HESX1 SMAD1 PSAT1 IL10 FZD5 SHCBP1 NEK2 DCPH1 GIMAP4 CD101 FOXM1 PLK1 TUBA8 USP18 CISD1 SLC28A3 KCNK13 CCNB1 NEXN ZNF366 FDXR PNPO TRIP6 YWHAG RNASE2 UAP1L1 FFAR4 RGMA COA3 NRN1 HASPIN MYL6B E2F8 ACVRL1 CIT SIGLEC15 SLC16A13 SLC22A16 CCNF IFI27L1 SHMT1 MKI67 ACOX2 ERICH3 MAP2 KIF24 TARM1 JPH4 BATF BUB1B STARD8 TMEM51 TROAP BEX1 IMPA2 COL8A2 CDK5 CEBPE CDKN2B SIGLEC11 TCN2 TMIGD3 DERL3 MYO7A OLFML2A MACC1 SDC1 CXCR3 OLFML2B TYMS FBN2 PDIA4 EDA2R FAM20C ZWINT TBL2 GPT2 PRKCD CENPA HSPA1B GLDC MAP3K6 MT1X CD177 BYSL SMPDL3A POC1A COL17A1 BCL2L14 PLA2G4A CENPF MCM2 SPAG5 TK1 TMEM121B DEPDC1B DTL SCD CBR1 SAPCD2 TMEM144 MCM10 EXO1 MZB1 PPARG FZD2 EMP1 MMP19 PHLDA3 HYAL2 KDM4D RAPGEF5 CRACDL WFS1 TDRD9 NME1 TOR4A SIGLEC16 MT1F GASK1B RUMY4 SPC25 STAP1 SKA1 ORC1 AK4 ANKRD22 KREMEN2 C1QC C1QB CDC6 MOXD1 EPS8 NCAPG CLCN4 SLCO4A1 SQLE KCTD12 ELOVL3 RPP25L MYO1E HJURP B3GALT4 DLGAP5 POU2AF1 C3AR1 DOC2B ADAMDEC1 CENPW KNL1 TXNDC17 KIF18B MARCO PROB1 NID1 MAPK12 MYBL2 BHLHE41 METTL13 ADAMTS2 CAMP SPC24 RMI2 CDC20 ANKRD34B OTOF MGAT3 TLR8 RAD51 TMEM106A MITF ARL11 TRIM71 SKA3 PLPP3 IDH1 WNT5B CAPG IL4I1 ANO5 S100A12 OAS1 NLRC4 FABP5 SOWAHD PTPRU GTSE1 DYNLL1 FAM50B CTSL SAMD9L TXNDC5 MPO XAF1 PTGFRN ALCAM BHLHA15 NOL3 KCNE1 SSC4D SORT1 RAB44 SLC43A3 AURKA SMIM10 TP73 ARID3A AMPH INKA1 APLP2 HMMR CISH KIF15 MILR1 XRCC2 PRUNE2 CD300C BUB1 MPZ HP NTSR1 CARD6 RNASE3 MRC1 OAS2 FLT1 HK3 ASGR2 CD163 C14orf119 ST14 CDK1 SPSB1 MCM4 MT1E ZBTB47 MGST2 PTPRO LOC102723407 CDC25A H3C6 CCR2 MYOF CLSPN SLC1A3 STAP2 FXYD6 DRAM1 RETN GINS2 SPATC1 POLQ MICALL2 SEMA6B SLC6A12 MANEA PRTN3 GSR RAD54L TEDC2 CIP2A ORAI3 CTSG EPDR1 CAVIN3 CYP1B1 RAD51AP1 FKBP9 ACOXL ABCB9 ARHGAP29 FAM20A RAB13 LGALS1 MRPL15 CDCA2 KLHDC7B LILRB4 LHFPL2 PHETA2 MPP3 CCR1 CASKIN2 TTK C11orf24 ARHGAP11B ALG14 DES TOP2A CDCA3 EGR1 PYCR1 MYB MYDGF TRIM21 KIF11 ARHGAP23 CECR2 AURKB COL9A3 CX3CR1 S100A8 NEIL3 SCUBE1 TIPE2 NCAPH CDCA8 ITIH1 CKM CCNB2 KIF20A SLC12A8 DDO EPS8L1 ASF1B IFI6 PIF1 RGL1 ADPRH KIFC1 TNFSF10 TMEM38A PLAAT2 FCRL5 FCGR1A P2RY6 SPTLC2 CLEC5A COL23A1 MGST1 GPRC5D SLC22A31 SRD5A1 APOL4 GINS1 PRDX4 RTP4 CCNA2 JUP MS4A4A GINS4 RUMY1 GRN NUF2 ITM2C CPNE5 BIRC5 CXCL10 CD38 FCN1 DIAPH3 DZIP1L ASPM RMI1 EME1 RIN2 FUCA1

Column: 13075_2024_3327_MOESM1_ESM.xlsx-Supplementary_Table_4-Unnamed_2
Genes (425): SPDYE3 GRPEL2 STARD9 ZNF433 ABLIM2 SPATA6L PID1 TOMM5 CTSF GATM NPR2 SGCE TMEM67 KLHL25 CD1C TBC1D10A WDR19 FILIP1L PLGLB2 ZNF461 ADGRA3 RAB15 SLC45A1 PHEX P3H3 ITIH2 TNS2 MYLK4 CLK4 LTK RHOBTB3 FSBP ZNF30 CDHR3 CYTH3 CCR6 ZKSCAN8 ABCB1 CAPN5 DLG5 TGFB3 CCDC136 PTPRM ZNF551 LTBP3 PLEKHG5 ATP6V1C2 USP51 ZIK1 MTFP1 PPFIA3 PBX4 SLC12A3 RPS23 GAL3ST4 DLG2 IER3 SLC26A11 TTC28 C12orf42 NCR1 PTPDC1 ZMAT1 BRME1 SNED1 ZNF827 SMIM10L2A TNF GARNL3 ZNF416 SYT17 CAPN14 FBL TRIM74 MXRA8 NPIPB7 PROC MTERF2 NKD1 RYR3 ZFP28 ZNF134 SLC22A17 COL4A3 ATP13A4 ODAD1 RPL6 APBB1 SLC9A3 CNTNAP2 C1orf50 CLIC5 GSAP ZNF718 SUSD2 ZNF665 CACNA1C CFAP298-TCP10L ZNF354C MYL11 ROBO3 ADGRG6 ALS2CL CRELD1 RGS9 SEMA6C SGSM1 GARRE1 ZNF469 EML5 PLLP ZNF577 ACSM3 HEMK2 SEMA4C ZNF749 PLEKHH2 PTCH1 JAKMIP2 COPZ2 APBA2 LRRC37A IL1B NDRG2 ZNF157 KLRG1 SDR42E1 DNAAF1 GPRASP1 SH3YL1 USP44 C2orf15 CCL3L3 AMIGO1 CCDC180 ZNF23 DIP2C ABCA10 ZNF256 EPPK1 PPP1R13B FANK1 PALD1 RBL2 CCL4 MAGEE1 KIF5A TSHZ2 LBX2 NBPF15 IL11RA SRRM5 CAPRIN2 STN1 ZNF491 BACH2 NMUR1 CASTOR1 ZNF677 ZNF566 MAPT GALNT9 ADAMTS10 FAM229B TPM2 ADAMTS1 CENPV OAZ3 ANKS6 SEZ6L MORC4 CNTNAP1 DUSP14 EOMES PLCH2 NBPF19 SIRT4 ZNF439 CCL3 PHLPP2 DENND11 ZNF836 NCR3LG1 THEM5 LMO7 AZIN2 ENO2 C14orf132 KRT73 SARDH DDR1 ZCCHC14 RADX EXPH5 ZNF844 ZBTB16 DOCK9 ZNF626 ZNF415 IMPDH2 PHOSPHO2 ZNF528 MC1R ASNS SORBS1 DYRK2 RPS27 CABP4 ATP8A2 PPM1J NFILZ RPS14 TXNRD3 COLQ PHF10 TBC1D4 CNKSR2 SMKR1 ABLIM1 PRAG1 MRPS24 GOLGA8N USP43 PRDM11 ANK3 NINL DLEC1 BTNL9 ZNF595 AMOT CCL28 RORC UST NIPSNAP3B EGFL8 CEP68 SESN1 PLCB1 ZNF135 ZNRF3 CP CCR4 ZNF540 CEACAM19 ZNF662 OXNAD1 STKLD1 CFAP70 TTC9 ZNF548 PYGM CCL4L2 DMKN SLC16A11 MYO1H LARGE1 NAALAD2 CAMKK1 ANKRD36B BBS2 PAIP2B VTN MASP2 PLEKHA6 GOLGA8A ZNF10 TMIE CACNA2D3 TRIM2 PTGDR TMSB15B FBLN5 DNAJB13 PLCXD2 GSTM2 SCART1 LILRA4 CD1E ZNF525 ST8SIA1 LHX4 GPR152 TOMM7 PIK3IP1 TRAF1 H2BK1 HOXC4 FAM131B NOG TMEM132A TXK MTUS1 RNF43 ZBTB39 TSPOAP1 GAS1 TEX52 CD160 S1PR1 CNN3 LRRC1 DEPDC7 UBAP1L WNT10B NAP1L2 KLRC4-KLRK1 TIFAB KLRC3 PALLD SLC4A3 MEIOC KCNA6 KRT10 MUTYH LMLN CAPN12 TTC34 ZCCHC18 GOLGA6L10 KCNT1 PPM1N PGGHG KLHL3 DNAH6 ARVCF ZNF737 NMT2 FBLN7 FOXO3B AASS EIF4B SCML1 NEURL1 DRAXIN AFDN FHAD1 DBH ZNF568 OTUD7A LGR4 PROX2 FPGT-TNNI3K RBFOX3 C2CD4D GDF7 RBPMS ERCC6 SLC34A3 SYCE1L CA8 ANKRD55 XCL1 TLCD2 ZNF600 ZNF471 SDK2 HOOK1 EDARADD ZFP37 PAK6 ZNF239 CD40LG PJVK ADAM22 PHC1 PRRT2 PRR33 VSIG1 PYROXD2 ABCA3 IL7R ZNF831 FUT2 SH2D1B ARHGEF28 FRMD6 ZNF649 ELAPOR2 ZNF571 RGS17 DSC1 GGT7 SCT ZNF250 FBXO15 KLRC4 ZNF607 GRIP1 CORO6 IFFO2 PKDREJ ZFYVE9 PCDH1 GPR75 PCDHGA6 THRA ZNF713 CARNS1 GALNT8 LIPT2 NBPF1 APBA1 ZNF808 SRGAP3 TRAF5 RBM48 ZNF830 RPP21 TMEM220 SLC30A4 ZNF208 MYOM1 KLRK1 EML6 PTPRS DTHD1 TPPP3 ZNF793 KCNC4 CDK5R1 ABHD1 WBP1 XKRX EIF3L TMEM272

Column: 13075_2024_3327_MOESM1_ESM.xlsx-Supplementary_Table_4-Unnamed_3
Genes (308): ZBTB10 MYO6 GPR153 IL17RE RBFOX2 AKT3 COL5A1 ADGRE3 CHST10 LGR6 IKZF5 MMP28 BNC2 BAG3 CA14 SERTAD2 COL18A1 SPON1 KANSL2 RPL4 SBDS RPL3 PDE4D GKAP1 VLDLR DHRS3 ACP4 TRPC1 PSMA2 TC2N ZNF365 CACNA2D2 TMEM273 PRRT1 SH3D19 HRH4 CRIP1 GNAL TMCC3 EPHA4 NR3C2 AKAP12 PLK2 CAMK2N1 PLXDC1 MATK PHLDB2 AUTS2 STAT4 EEF1B2 NUDT11 CATSPERB RORA RPS6 G0S2 ZNF14 TRABD2A MGAT4A TMEM117 TSPYL2 NSG1 BEX5 TIGD1 FZD3 SORL1 ADAMTS17 NAP1L3 BCL11B NOL4L KIAA1328 ADAM23 CLCF1 TNFRSF21 C1orf21 SPOCK2 MATR3 GNLY MID2 AK5 ZDHHC11B CFL2 A2M HOPX KLF12 DBNDD2 MEX3C CDH24 NR1D1 ZSWIM5 NEO1 ZBTB21 KLHL32 CFAP45 TKTL1 CD247 POU6F1 WDR86 PER3 TOE1 NR4A2 TSPAN15 GCSAML MYLIP IGSF22 KIR3DL2 PDE7A ZBTB1 GNAO1 RGPD3 CHRNE KLRF1 EPB41L4A RETREG1 ARHGAP12 PITPNC1 AFAP1 IL5RA KIT ACVR1C ZFP2 ZBED2 P2RY14 CYSLTR2 CCDC85C ADM5 CCNT1 SOX13 TENM1 SKP1 COL10A1 CTRC RAVER2 MORN3 NKX3-1 MLF1 FAM169A ZEB1 FBXO32 S100B PLEKHA1 BOK ABCA5 OBSL1 PTGER3 NCR3 KLRB1 ENC1 AXIN2 S1PR5 DUSP8 NPTXR OVGP1 CFH CYP2A6 NAP1L5 KAT6B RPL7 ETV3 THUMPD1 ZXDA EDAR LOXL1 SYDE2 TP53TG5 CLK1 NGDN IL18R1 EID3 RPL5 KANK3 HDC NTRK1 RPS4X DYNC2H1 IL24 TCF7 ZFYVE28 ERRFI1 GALNT12 MYBL1 GCNT4 KLF9 TLE2 CCDC38 FHIP1A KLRC2 CDC42 MED17 DKK3 PSTK PFN2 WNT7A CCDC141 PARD6B AKAP5 LAMA2 MOAP1 CD28 PRSS23 PIK3R1 TPRG1 RHBDL1 NCALD IL18RAP SLC4A4 PTGER4 SYNGR3 RNF125 DNAJB1 SGK1 IGFBP3 ENPP3 NR1D2 TPPP FOXP1 SYNM USP53 SLC4A10 MATN1 CCDC59 KDM3A FEZ1 TNRC6C PLCL1 CDON CRIP2 HSF2 F2R COL6A2 ESR2 RCAN3 ELOVL4 KIR2DL1 CD83 ZXDB TANC2 NTN4 PDZD4 GOLGA6L9 PPP2R2B ZNF329 RAPSN COLGALT2 NCAM1 RNF144A ARL4C LRP6 FBXO33 NDUFV2 JMY IGF1R TAFA1 C11orf65 PLEKHG3 SPEF2 KIF5C LTBP2 IQCN WNT1 TIPARP GPR3 MBOAT4 CXCR4 TGFBR3 KIRREL3 PGCKA1 JAM3 CFAP97D2 SMAD7 AGPAT4 DDX47 NRCAM PZP GPR183 CA11 CRY1 DDX20 KLHL11 P3H4 ERN1 CDHR1 CEP126 MCC ADAM12 EBF4 ZBTB20 IKZF2 AGAP1 RPS3A COL6A1 TNFAIP3 ST8SIA6 EXOC8 RASGRF2 PIGA TFDP2 FCER1A IRGM FLT4 SYTL2 RBM14-RBM4 GRM2 RNF103 BMPR1A SLC16A10 FBLN2 XCL2 ACER1
